Paper: PMC11525618 (part 2 of 2)
Source: Rummagene, which extracts columns of genes from supplementary tables. Genes are given as human symbols even where the study used another organism, and not in the table's order.

Column: mmc7.xlsx-Sheet1-Unnamed_3
Genes (489): BDNF SYT1 S100A9 MINAR1 AKT1 SEMA3A ULK2 WFDC1 RPS6KA1 SYT17 POU4F3 CISH GREM1 GSK3B MTOR MAP2K4 MAP1B BRCA1 PRKCZ MAPKAP1 SEMA6A EXTL3 VCL YY1 DSCAM EXOSC2 SEMA3G JADE1 IGFBP3 NLGN3 RTN4 FN1 SFRP2 BARHL2 SEMA3B ING4 CTNNB1 BST2 RTN4R BCL6 TEAD1 STK11 RGMA PRDM11 RUFY3 ITSN2 MSX1 NRG3 SEMA4B SESN2 TGFB2 RICTOR NGF SMARCA2 SLC9A1 UCN TTL CDKN1A KIF14 SFRP1 DVL1 CXCR4 BIN3 SEMA3F MUC12 TGFB1 SSNA1 TNR FLRT3 SEMA5B ITGB1 SMAD3 SPHK2 EI24 CYP27B1 TOMM70 ERBB2 MACF1 ADRA1A LMX1A PAK5 USP47 SLC9A6 S100B FOXL2 ITCH PRKG1 PPP3CB CRKL MUL1 KIF26A NPPB ROS1 TSC22D4 RPS6KA3 LAMTOR2 LHX2 PAK4 NDUFS3 IFRD1 PRR5 AGTR1 CDKN1B NPR1 EDN1 SLC23A2 EIF4G1 KMT2D TRPV2 IP6K2 RACK1 OLFM1 PLCE1 ARHGAP4 CTTN EAF2 LIMK1 TRIM32 L1CAM CCN3 SEMA6C PPARA EDN2 ZFYVE27 GJA1 IGF1 USP9X AUTS2 RNF157 HSPA1B CRABP2 PTPRS SLIT3 DCC MAP2K5 PSRC1 G6PD CEP43 CDK5 WNT3 RGS4 BCL11A DCLK1 NET1 ADAM15 KAT7 ENO1 PLAA CAPRIN2 AGTR2 MELTF MYOCD TNC URI1 TSG101 DDR1 SHTN1 H3-3A ITGA4 CDKN2A RASAL1 HEMK2 EGLN2 NKX6-1 BAP1 TWF2 PHB1 TMEM108 MYL2 IGFBP7 GSK3A SEMA6D CCAR2 DISC1 LPAR3 BRAT1 EDN3 RASGRP2 EBAG9 ISLR2 SORBS2 NRN1 SYT4 CDKL5 CCDC85B SH3GL2 F2 COBL PRSS2 OSGIN1 SH3BP4 NRP1 BDKRB1 SPART PTPRJ HYAL1 SMAD7 HDGFL2 TFRC WNT11 SEMA3C NIN ARIH2 ARMC12 CTDP1 DDX3X SIPA1 ST7L HDAC6 RARG SPG11 MFSD2A INO80 CXCL16 BCL2 ING1 SLIT1 CD38 EIF2AK4 PTCH2 FAM107A JADE3 PPP2CA CDKN2D FGF13 ADAM17 RB1 FBP1 AGT DAB2 LGI1 SEMA4F MEGF8 BLTP1 CAMK2D IL9 ADNP HSP90AB1 C8orf44-SGK3 TRIM40 FOXP1 BTG1 SOX9 RIMS1 SEMA7A SEMA6B YAP1 CLSTN1 SERPINE2 APP CDC73 EDNRA PI16 NDUFA13 AVPR1A HPN GOLGA4 SMURF1 PARP2 SFN CDK11A PRKN PRKCQ OGFR DNPH1 TGFBR2 LAMTOR1 PML CDKN2C MECP2 HRG NDRG3 EMX1 HYAL2 SGK2 PABIR1 DACT3 GATA4 SYT2 RYK CGRRF1 H3-5 RBBP7 EGFR TMEM97 ADAM10 LTBP4 CPNE9 HSP90AA1 PPT1 SPOCK1 ENPP1 JADE2 CDKN2AIP ACVR1B ACVRL1 SLC25A33 IGFBP1 PRICKLE1 MAP3K13 WT1 RERG SEMA4D CRLF3 EIF4G2 NME6 SLC39A12 TP53TG5 TSPYL2 S100A8 CRYAB SPAG9 EXT1 GDI1 IL2 AURKA FSTL4 NPR2 TP53 CAV3 MLST8 UNC13A FRZB CDA OSGIN2 CYFIP2 DDX49 IMPACT MAD2L2 TRIM46 IST1 SPP1 NDEL1 SMARCB1 MEX3C DIP2B PUM2 WNT3A PLXNA4 CPNE1 INHBA CDK11B IGFBP4 MAP2 EFNA5 ADIPOR1 LAMB2 NRP2 RIMS2 SERTAD3 TAOK2 TRPC5 CDC42 ARHGEF11 RAB33B OSTN PPP2R1A CLSTN3 SPHK1 KLHL22 PLXNA3 SEMA4C AVP MEIS1 RAB21 SLIT2 SDCBP NTN1 DCUN1D3 DCSTAMP TNN MMP14 NRCAM CYFIP1 SLC44A4 CDH1 EXOSC9 SGK3 CPNE6 DRAXIN DNM2 HSPA1A CHPT1 MAG GNG4 MTPN CEACAM1 SEMA3D VEGFA ABL1 SGK1 ING5 PAFAH1B1 AKAP6 VGLL4 HNF4A PAPPA2 CIB1 NCBP1 SMAD4 CXCL12 GDF9 NUBP1 BMPR2 PSMD10 SYT3 RGS2 PPP1R9B CSNK2A1 NRN1L DCUN1D5 MEAF6 DCBLD2 KIAA0319 HBEGF IGFBPL1 PLXNA1 H3-3B NPM1 EPHA7 CDH4 EXOSC4 NDN SEMA4G SPAG6 EPB41L5 SMARCA4 CDHR2 NANOS1 SCGB3A1 SIN3A POSTN ST8SIA2 ANAPC2 SEMA4A ATAD3A SERTAD2 NEDD4L TAF9B WNT5A SRF GDF2 RNF6 KDM2B TCHP C9orf72 DNAJB2 RND2 LLPH ALCAM SOX17 IGFBP5 KRT17 PDLIM5 ULK1 CDKL3 FXN BCAR1 FLRT1 POU4F2 WASF1 CACNG7 TIAM1 IQGAP1 INS RAPH1 NAIF1 PAK6 PTK2B SOCS2 PRMT2 SEMA5A ZNF639 DERL2 IL17RB RPTOR SUPV3L1 ESR2 KAZALD1 CPNE5 TGFBR1 BMP10 ADCY10 SEMA3E APOE FHL1 MAPT DCAF13 MT3

Column: mmc7.xlsx-Sheet1-Unnamed_4
Genes (384): ANKRD24 ALDH3A2 PAFAH1B1 DSG4 STRC KRT14 HES1 GRHL3 WDPCP KRT73 LDB1 CDH23 LATS1 EGFR KRTAP6-2 KRT6A PLA2G10 TECTA KRTAP6-1 RELA IFT74 FST SMAD4 KRT16 KRT74 KRTDAP NFKBIZ KLF4 PLAAT4 SHH LCE2B CYSRT1 KRT75 CDKN1A FLNB PTCH1 KDF1 HOXB13 NAGLU TCHH MED1 DCT PIP5K1A INTU NCOA3 ABCA12 KRT5 KPLCE TSG101 DSP FZD3 SAV1 SRF KRT77 CD109 SCEL INHBA MYCL WAS TRPC4AP ZMPSTE24 IL20 RBP2 CLDN1 POU3F2 KRT76 CDH3 TPRN SOX18 EXTL3 KRT85 FGF10 ZNF750 INSR IL18 ZFP36 NGFR UGCG MACROH2A2 SOX21 LCE4A SPRR2G FOSL2 SMO SULT2B1 HOXC13 SRSF6 TGFB2 KRT83 BNC1 POU2F3 JAG2 AQP3 SPRR2D OVOL3 HDAC2 WNT10B KLK14 NOTCH1 HOXA7 KRT81 ACVR1B PDGFA ALOX12 PLS1 COL7A1 YBX1 EDA PPARA GRXCR1 COL17A1 ESRP1 TMEM132E GJB5 CALML5 SFRP4 PDZD7 NHERF1 FOXQ1 IRF6 LCE1D BCL11B EREG KRT1 YAP1 LCE1E CLIC4 EPHA2 LIPK WNT16 TP63 EZH2 LCE2D MET CRABP2 FUZ LCE1B KRT71 NSDHL FGF20 TFDP1 GLI1 DNASE1L2 SPRR1B PLEC SLC39A2 TRIOBP FLG2 OVOL1 PPHLN1 GORAB FOXE1 LCE3E OVOL2 KRT82 CLRN2 ERCC3 PPP3CA FOXN1 TGM3 ALOX15B SLC4A7 KRT17 LCE1F ACER1 USH1C LSR TRIM16 EDA2R MAP2K1 STK4 FOXI3 GLI2 EXT1 LAMA5 MYO6 LAMA3 HRNR LCE7A TMPRSS11F MAFB FLG CFLAR BCR SPINT1 MCOLN3 TRADD BMP4 LCE2C IGFBP5 GATA6 SNAI1 SPRR1A KRT31 ATP2A2 PIAS4 CYP27B1 LCE3B NTF4 LIPM POU4F3 LGR4 JAG1 GDF3 KAZN AKR1C3 MYO7A SPRR3 SPRR4 LAMB3 MYSM1 NAB1 CASP3 WNT10A ALOX12B KRTAP6-3 GBA1 TNF ERRFI1 KRT79 DKK1 ZDHHC21 USH2A GRHL2 NME2 ST14 TMC1 CYP26B1 ALX4 PRKCH STMN1 ZFP36L1 SCRIB TGM5 KRT72 STS LCE1A SEC24B SLC44A4 MSX2 SLC39A7 DLL1 KRT28 LCE3A LCE5A LCE6A HES5 KRTAP5-9 KRT10 IFT172 KRT7 LAMC2 SPINK5 REG3A GSDME ALOXE3 KRT78 LHFPL5 GRHL1 FOXC1 KRT6C KRT15 LDB2 TGM1 KRT32 PITX2 SPRR2F PTHLH HEY2 CCN2 TMEM79 SLITRK6 FABP5 CTNNB1 NAB2 ETV4 WHRN KRT36 S100A7 MANSC4 POU3F1 KRT27 KRT2 LCE3D FA2H ELOVL1 RBPJ ATOH1 KRT4 FGF2 IL17A SPRR2E LCE1C PLOD3 EXPH5 FERMT1 FGFR2 TXNIP LIPN CSTA ROCK1 AGPAT2 PAX6 ROCK2 LCE2A KRT25 KRT34 KRT3 HDAC3 KRT80 VDR AP3B1 WNT5A KEAP1 PPL PLOD1 ATP2C1 HPSE PUM2 KLK5 CNFN GAL SOSTDC1 SOX9 SGPP1 ASAH1 GRXCR2 ELAPOR2 IL1A SOD1 DKK4 SVEP1 ANXA1 APCDD1 ZBED2 KRT86 PTCH2 ADAM9 KRT9 LORICRIN EVPL CLDN4 SOS1 MAFF ERCC2 SPRR2B NOM1 KCNQ1 MACROH2A1 DLX3 EDAR IVL ATP7A LGR5 OPN3 FLOT2 TNFRSF19 LATS2 MAFG KLK7 CASP14 CLRN1 NF1 CST6 BCL2 SHARPIN LRP4 KLF7 NSUN2 NUMA1 HLA-DRB1 CERS3 PALLD KRT84 FGF7 FZD6 REG3G SFN LCE3C KRT6B LHX2 CDSN HDAC1 EMP1

Column: mmc7.xlsx-Sheet1-Unnamed_5; mmc7.xlsx-Sheet1-Unnamed_9
Genes (414): F3 MRTFA PPP3CA SYT7 PRSS56 TPM1 ILK MSX2 FZD6 TRIM72 VEGFA PEAR1 PLAT PIK3CA ADAMTS18 ENTPD1 IL6ST HMOX1 ANXA2 DCBLD2 SPRR3 GP6 CARMIL2 CCN1 F5 CD59 TLN1 DGKZ RREB1 HPS5 HSPB1 GATA1 FOXA2 ADRA2B PTK7 LCK WNT4 FUNDC2 DGKQ MYL9 VTN PLA2G4A APCS SLC7A11 PDCD10 FGF10 CHMP3 CPB2 CD40LG DGKG CASP7 F2 CX3CL1 ADRA2C GNA13 HNF4A F2RL2 CYP4F11 PLET1 TSKU F12 MYL12A ARHGAP24 SERPINA1 ALOX15 CTSG HPS6 SHH ITGB3 ACTN1 JMJD1C INSL3 CLIC1 FKBP10 RHOA SERPINA10 C1GALT1C1 TMEFF2 CLDN1 VKORC1 SELP KLKB1 DGKE ITGA2 CHMP2A F8 LRG1 PLAUR CHMP5 PRKCA FGG CD36 GRHL3 DST TGFB2 NPR2 THBS1 ANXA6 SCUBE1 SLC11A1 TSPAN8 CSRP1 PROS1 CHMP1A DDR1 FERMT3 GNA12 MMP12 MCAM TFPI2 PDIA3 HBEGF NOG ADTRP IL6 CLDN4 F13A1 CHMP4B MAPK14 SLC12A2 WFDC1 DGKI RAF1 GATA2 TSPAN32 CLDN3 GNAQ GP5 CD109 REG3G PDGFRA FGL1 F2RL3 IGF1 LYN ANXA5 FAP ACVRL1 FGA PPARA ANO6 F11R DGKB EPB41L4B VPS4A PLEK ADIPOR2 CLEC7A COL5A1 MPIG6B SMOC2 SMAD3 PDGFB PIK3CB F9 PLG C4BPB F2RL1 PRCP COL3A1 PF4 NDNF ARL8B OCLN KANK1 ARHGEF19 WAS DMTN PDPN CADM4 SYK CLASP1 TEC STXBP1 ODAM MYOF SERPINC1 SRF CHMP7 ADAMTS13 GPR4 PRKG1 PTEN CAV3 DGKH ANXA1 FCER1G LCP1 ERBB2 MACF1 SERPING1 NOTCH4 CLDN19 MFSD2B KRT6A DGKK KRT1 AJUBA PIK3CG DTNBP1 ST3GAL4 VIL1 NFATC1 CHMP4C ADAM17 HPS4 BLOC1S3 FN1 CDKN1A SERPINB2 CAV1 GAS6 PPL MYH9 PLPP3 PHLDB2 ERBB3 MIA3 PRKCQ XBP1 INS ALOX5 SERPINE1 TGFBR1 TOR1A PLEC GP1BB NFE2L2 COMP VAV2 PPIA C6orf89 PAPSS2 C1QTNF1 ACTG1 CYP4F2 DAG1 VWF WNT7A SRSF6 CXCR4 VPS33B PRKCD CELA2A CD151 BLOC1S6 CFLAR PPARD CHMP6 TREML1 F2R ARHGAP35 RHOC FLNA EMILIN1 BLOC1S4 ACTB TGFB1 MYLK APOH NLRP6 SYTL4 TFPI SERPIND1 NRG1 EXT1 HRAS AQP1 F11 PRDX2 PROC FGFR1OP2 TIMP1 MTOR CD40 PRKCE ITPK1 SDC4 ANXA8 GNAS POU2F3 PABPC4 DUOX2 DRD5 FERMT2 VAV1 TNF ARFGEF1 IL1A F10 S100A10 DGKA NF1 CORO1B CD34 PROCR SH2B3 CASK CD9 TNFRSF12A DDR2 SMPD1 YAP1 THBD GGCX GP9 VPS4B MMRN1 HIF1A SERPINF2 MYOZ1 GATA4 P2RY1 PDGFA ADORA2A PAFAH2 FIBP RAB27A F13B FGB NOS3 VAV3 ENPP4 TNFAIP3 LNPK PLSCR1 ELK3 PLCG2 GPX1 DSP SLC4A1 HRG PAK1 ALOX12 USF1 SERPINE2 CEACAM1 TBXA2R CCN4 LMAN1 JAML KNG1 CHMP1B CNN2 PPARG CD44 ITGB6 AXL FGF1 REG3A WNT5A F7 AK3 PTK2 ITGA5 FGF2 GP1BA HGFAC KDR CHMP2B B4GALT1 WNT3A SCARB1 DGKD APOE P2RX1 FBLN1 TUBB1 AP3B1 ITGB1 PLAU STXBP3 METAP1 SAA1 POFUT3 RAB3A EREG CRK SLC6A4 LACRT AJAP1 CLASP2 FZD7 FERMT1 VCL EPPK1 RAP2B HBB AHNAK TLR4 MERTK EDN1 HPSE ADRA2A NOTCH2 SCRIB EPHB2 TXK DUOX1 SYT11 UBASH3B JAK2 P2RY12 EVPL SRC EMILIN2 PTPN6 PDIA2 FOXC2 TAFA5 ENTPD2 CHMP4A TYRO3 PROZ

Column: mmc7.xlsx-Sheet1-Unnamed_6
Genes (173): TRPM4 WNT10B PTK2B TFAP2A BMP2 EIF2AK3 ROR2 SOX9 PHOSPHO1 FGR TGFB1 ADRB2 ENAM ADGRV1 AHSG LTBP3 DDR2 SLC20A2 SACK1H PTHLH CYP27B1 PPARA OTOL1 BMP2K IBSP MSX2 ALOX5 PTN HIF1A TXLNG RXRB HEY2 AMELX SMPD3 ANO6 MGP FBXL15 CFTR NELL1 DMP1 COL1A1 MINPP1 TUFT1 ENPP1 FZD9 ASPN GREM1 TMEM38B CCN1 CLEC3B TCIRG1 ODAM KL TSPEAR GPC3 WLS OSR2 HTN1 FGFR3 ALOX15 S1PR1 MEF2C CCR1 ANKH MATN1 RSPO2 LTF BMPR2 CEMP1 SLC24A3 TWIST1 ATG4B MEPE FOSL2 BMP4 BGLAP TFIP11 SMAD3 SP7 BCOR IFT80 NOTUM OC90 FBN2 MMP13 BMPR1B HEY1 IFITM5 CNNM4 FBXO5 GAS6 CCL3 STATH ECM1 RFLNA BMP7 ITGB6 ACVR2A FAM20C SLC4A2 VDR SLC20A1 RFLNB TENT5A TBX1 SRGN WNT11 ACVR1 P2RX7 WDR72 NECTIN1 ALPL COL1A2 ROCK1 ZMPSTE24 WNT6 ISG15 TMEM119 PTH1R SBNO2 MMP20 CEBPB ROCK2 PRICKLE1 PKDCC ACTN3 RXRA SPP1 LEP SLC24A4 NOTCH1 FAM20A ATRAID BMPR1A ZBTB40 PTH CCDC154 LOX AXIN2 FGF23 ITGB1BP1 GPM6B ODAPH CER1 SGMS2 PTGS2 KLK4 KLF10 OSR1 COMP AMELY NOS3 NBR1 HTN3 GATA1 LGR4 WNT4 AMTN DSPP SBDS SNX10 IGF1 ATF4 BMP6 SLC8A1 STIM1 OTOP1 FGFR2 AMBN ERCC2 ATP2B1 ACVR2B PHEX

Column: mmc7.xlsx-Sheet1-Unnamed_7
Genes (100): ANKH TFAP2A ATRAID SLC20A2 OSR2 BMPR2 WNT4 CCL3 RFLNA AMELX CEBPB HEY2 PHOSPHO1 ACVR2B SLC8A1 BMP4 FZD9 CYP27B1 WNT10B FBN2 ROCK1 FBXO5 MGP AMTN BMP6 ENAM BMPR1B BMP2K GPM6B FGF23 SOX9 TENT5A PTN ADGRV1 NOTUM LTBP3 MMP20 BCOR BGLAP ODAPH CCN1 HIF1A ATF4 KL TMEM119 AHSG BMP7 RFLNB NOS3 ZMPSTE24 PKDCC TXLNG MATN1 WNT6 PTH S1PR1 NELL1 RXRA BMP2 CCR1 TWIST1 SLC4A2 NBR1 MEF2C GAS6 LTF TGFB1 BMPR1A RXRB SMAD3 VDR GATA1 NOTCH1 PTK2B ASPN ATP2B1 ACVR1 HEY1 ENPP1 SRGN ALOX5 COMP ECM1 OSR1 DDR2 IFITM5 DMP1 FAM20C ANO6 SGMS2 CFTR ROCK2 GREM1 STATH P2RX7 TRPM4 ISG15 ADRB2 ACVR2A ACTN3

Column: mmc7.xlsx-Sheet1-Unnamed_8
Genes (93): ADM HAND2 GLI3 STIM1 NECTIN1 TRAF6 PDGFRA RSPO2 RELT RUNX2 DSPP DLX1 DLX3 BCL11B ODAPH SMPD3 LHX8 FGF8 SERPINE1 NGFR DMRT3 MMP20 CFTR DLX2 AMELY TP63 KLK5 FAM20A MSX1 BAX SCN5A LRP4 ENAM HDAC1 LAMA5 HAND1 SOSTDC1 APCDD1 DMP1 CTNNB1 SLC4A2 BCL2L11 HDAC2 WDR72 FGF4 FOXI3 GLI2 NF2 SLC34A1 ACVR2A BMP4 ITGB6 SCN10A EDAR SLC24A4 WNT10A TNFRSF11B BMP2 BMP7 TCIRG1 PRKCB JAG2 PPARA FOXC1 KLK4 ACVR2B ANKRD11 SHH CNNM4 FST EDA TBX1 ROGDI CSF1 PERP ODAM AMBN CCDC154 CSF3R AMTN CTNNA1 MSX2 FGF10 BSG SMO GATA6 NKX2-3 BMPR1A LEF1 FAM20C AMELX WNT6 TNC

Column: mmc7.xlsx-Sheet1-Unnamed_10
Genes (227): HSPA1A KIF22 VPS4B MAPK15 KIF4A ANAPC7 DPF3 CHMP1B KAT2B MAPRE1 GEN1 AAAS SMARCB1 CHMP2A CHMP4C SMARCD3 CLASP2 MAP9 EML4 CDC16 CDT1 RB1 TENT4A CHMP5 KATNB1 CDC20 BCCIP RAD21 SMC3 DPF1 DRG1 KIF2A ABRAXAS1 PPP2R1A RRS1 KIFC2 KLHL22 ARID1A RMDN1 BCL7B PSRC1 MAD2L1BP LSM14A NEK2 LATS1 PDCD6IP SPICE1 AKAP8L DSN1 CHAMP1 CDCA8 CCSAP IK DYNC1LI1 CHEK2 NUMA1 TACC3 STAG1 NSL1 DUSP1 TUBG2 ANAPC1 ZWINT SMARCC1 ACTL6B CENPK BUB1 TPX2 ANKRD53 MAD2L1 CDC27 SPC24 CENPI SMARCA2 PRICKLE1 USP44 KNL1 KIF3B DPF2 HNRNPU CLASP1 KMT5A OFD1 DCTN2 NIPBL HASPIN ABRAXAS2 SPC25 VPS4A NCAPH2 AURKB WRAP73 PLK1 NUDC BIRC5 AKAP8 TRIP13 CEP97 RACGAP1 RHOA STAG2 SMC4 RAB11A MAP3K20 LCMT1 TUBG1 CHMP4B NCAPG MISP POLDIP2 CCDC61 NCAPD2 CENPC TOP2A ZWILCH SMC2 RIOK2 CENPE INO80 HECW2 PHF10 TEX14 SMARCC2 PRC1 SMARCA5 KPNB1 APC ARID1B FLNA KAT5 CHFR CUL3 HSPA1B KIFC1 KIF11 PBRM1 CHMP2B ANAPC11 AURKC CHMP1A INCENP WAPL BUB3 KNSTRN KNTC1 ARID2 ARHGEF10 BUB1B CEP192 NUP62 ANAPC15 BOD1 TOP2B MOS NUSAP1 PINX1 SPDL1 NCAPG2 BCL7A GOLGA2 DLGAP5 SEH1L PCID2 ATM ANAPC5 KIF25 CCNB1 CHMP4A DIS3L2 CDCA5 NCAPH SMARCE1 KIF2C ANAPC2 NSMCE2 BCL7C ZW10 PHF13 SMARCD1 TTK SPAG5 MZT1 CDK1 NCAPD3 PRAP1 CDC23 CHMP7 ZNF207 KIF18A TPR MIS12 SMARCD2 PIBF1 MAP10 KIF4B ACTB XRCC3 NEK6 CDC6 UBE2C KIF23 MAD2L2 RMI2 KIF14 RAN SMC1A NDC80 EML3 ANAPC4 CEP55 KIF18B BECN1 PSMG2 CDK5RAP2 ESPL1 BAZ1B CHMP6 CENPF BRD7 MAD1L1 NUF2 FBXO5 ACTL6A MYBL2 TTN CHMP3 SMARCA4

Column: mmc7.xlsx-Sheet1-Unnamed_11
Genes (276): NDE1 DRD3 IGF1 MTBP LCMT1 CDK1 CLASP1 NCAPH DRG1 CHMP4C PIN1 RB1 WAPL CDKN1B TPX2 ANKRD53 KIF2A KIF20B NUF2 UBE2I EREG CENPF CDCA2 DLGAP5 APC SH2B1 FBXO43 PDGFB ATM IL1B KIF4B RMDN1 KIF2C NSMCE2 NUSAP1 UBXN2B GOLGA2 MAD2L1 NPM2 NCAPG2 EML3 DIS3L2 BTC AKAP8 BIRC5 CHMP2B CDC14C KAT5 PLK1 CHMP1A KLHDC8B HOXA13 KIF18B EML4 NCAPG RPL24 CENPK TENT4A CDCA8 UBE2S EDN1 BUB1 ZW10 INO80 TTK ANAPC11 TTN IL1A SPHK1 INSR CHMP6 RAB11A STAG1 VPS4B USP16 RRS1 SPDL1 MIS12 SPC25 NUDC CCDC61 SIRT2 CDC25C SMC2 NEUROG1 PRAP1 FBXO5 CDC16 TEX14 PRMT5 BCCIP TNF CHMP4B SMPD3 MZT1 EPS8 NDC80 AURKAIP1 PHF13 SPAST MAD2L1BP KPNB1 PSMG2 CHAMP1 NFIB CENPI BANF1 KATNB1 RCC1 TGFA MAP10 CHEK2 PPP2R1A LSM14A CHMP2A HSPA1B PDGFRB KAT2B KNL1 MAPRE1 RACGAP1 CDK5RAP2 PDCD6IP HSPA1A CEP85 CUL9 BMP4 BUB1B CDC20 DSN1 ZWILCH NCAPD2 NUP62 RGCC NCAPH2 SMC3 RANBP1 PKMYT1 SPAG5 KIF4A DAPK3 CEP55 CTDP1 CDC42 ZNF207 BROX PIBF1 ANKLE2 PSRC1 FGF8 OFD1 EDN3 KIF14 MAP9 AURKB CDC23 WRAP73 DCTN2 KIF18A BORA MYBL2 ARHGEF10 INS LRP5 NSL1 OBSL1 KNTC1 CHEK1 ABRAXAS1 STAG2 CCDC8 FLNA CLASP2 CDC14B DYNC1LI1 CUL7 ESPL1 CCNB1 IK ANAPC7 SPICE1 TRIP13 PPP2R2D HNRNPU AKAP8L PCID2 BMP7 NFIA AAAS SEH1L KLHL22 BOD1 L3MBTL1 KIF22 CDKN1C SMARCA5 SIRT7 CHMP7 PHB2 DMRT1 CENPE NEK2 IGF2 EGF CDCA5 ZWINT POLDIP2 PPP1R9B TUBG1 REEP4 CHMP5 AURKC RAD21 SMC4 KIF23 GEN1 KIFC2 TPR NDEL1 USP44 CD28 HASPIN CDT1 VPS4A BECN1 NSFL1C FBXW5 NIPBL TUBG2 RHOA PDXP KIF25 REEP3 CHMP3 SPC24 MAD1L1 CCSAP AURKA SMC1A CEP192 KMT5A XRCC3 CDC14A KNSTRN DUSP1 CUL3 BAZ1B ANAPC15 ANLN UBE2C ABRAXAS2 CHMP4A CEP97 PHIP MAD2L2 CHMP1B CAV2 NCAPD3 BUB3 TOM1L2 MISP EPGN PRICKLE1 KIF3B PRC1 PINX1 MKI67 NME6 INCENP RAN TOM1L1 KIFC1 ANAPC5 CENPC NUMA1 KIF11

Column: mmc7.xlsx-Sheet1-Unnamed_12
Genes (489): SPAST BORA TPX2 FLNA NPM2 FBXW5 CENPF MARCHF5 PDE3A TEX19 WAPL TRIM75 CDC16 APC NCAPH2 GEN1 EML3 KIF18B GDAP1 PDCD6IP AAAS RMDN1 OBSL1 WRAP73 KNTC1 UBXN2B AP3B1 ASPM IGF2 VPS35 CORO1C BANF1 EPGN PRMT5 PIWIL2 MUS81 KLHDC8B STAG2 MTFR1L NPR2 DDHD1 CAV2 HOXA13 NCAPG STAG3 TUBB8 TOP6BL BAG6 BRME1 ORC4 MYBL2 ANLN C14orf39 ZW10 CDK5RAP2 DCN PSRC1 SPO11 TNF NUMA1 KIF4B FOXJ2 MAPK15 NANOS2 DNMT3L ARHGEF10 ACTR2 PRC1 TRIP13 OFD1 CHMP7 MIEF2 TOM1L1 RRS1 TPR PEX11A MOS ABRAXAS1 NDEL1 BUB3 NSL1 ZNF207 FANCM TGFA TESMIN CCSAP TDRD12 KIF4A KIF2C PEX11G HSPA2 ABRAXAS2 TOP2B WNT4 MSH5 SPIRE2 FIS1 ANKLE1 PSMG2 KIFC1 RAD51D SPC24 SPC25 DCAF13 DMRT1 PCID2 BIRC5 EREG SPICE1 DIS3L2 KIF2A MAP10 TUBG2 SPDYA USP16 LIF CHMP6 GOLGA2 RAD50 MSX1 OPA1 KDR MSX2 SYCP2 HSF2BP CTDP1 RAD51B TMEM135 CDC14C RAD54L UBE2S SLX4 LRRK2 RAD21 DNM1L NCAPH SYCE1L SYCP2L SYCP3 SEH1L PRDM7 TEX14 CYP26B1 DSN1 CHAMP1 TEX11 CHMP1B INO80 CNTD1 STAT2 CHMP4A CDKN1B KAT5 CLASP1 HFM1 ATM PTTG2 CEP85 VPS4A TDRKH BMP4 SMC1A CDC23 SPDL1 TDRD9 EME2 CCNE1 AURKA MLH1 CEP192 ANAPC5 RPL10L CHMP4B KAT2B CENPX PINK1 CD28 PDGFB POLDIP2 MLH3 UBE2I RNF212B MARF1 MYBL1 DCTN2 TOM1L2 TTN FZR1 NSMCE2 M1AP MRE11 NDE1 CDCA5 PSMC3IP PSMA8 PIBF1 MAP9 BTBD18 CDC42 RAD1 PRKN NSFL1C SIRT2 SPAG5 BUB1 PPP2R1A CEP55 OOEP MCU KASH5 CCNB1 SPATA22 EGF ESPL1 FGF8 RNF212 REC8 TTK MEIKIN TOP2A KIF23 UCP2 SPIRE1 EME1 ACOT8 DAPK3 SIRT7 CUL9 CUL3 PLCB1 PHB2 CHEK2 TERF1 DDB1 CRYZL2P-SEC16B CENPE UBE2B CYRIB AURKB C9orf78 MTBP CDC20 ING2 INS KIF3B NIPBL MUL1 EPS8 TEX12 CKS2 MEIOC MFF KMT5A KNL1 PIN1 DLGAP5 CHMP2A SLC25A31 CCNE2 MAPT SLC25A46 FBXO5 ANKRD53 ZCWPW1 IL1B MKI67 CUL7 CDC25B ZWILCH SGO1 XRCC3 NDC1 SH2B1 LCMT1 C11orf65 STRA8 PKMYT1 CDKN1C MEI4 CALR HORMAD1 RAB11A BAZ1B EHMT2 PDGFRB SYCP1 PTEN CENPI UBE2C PLK1 CCDC8 BECN1 CHMP2B RAD54B DMC1 RAN TUBG1 MAD1L1 KIF20B SMC4 MAEL KCTD19 RAD51C L3MBTL1 KLHL22 PEX19 PEX11B BUB1B USP44 MND1 ACTR3 MEI1 KIF18A AKAP8L MYO19 CEP97 DYNC1LI1 RGCC REEP4 CENPK SPHK1 SMARCA5 KIF14 MZT1 ANAPC7 WNT5A DDX4 TAF1L BMP7 ANAPC15 CCNA1 CDK1 NUF2 ZWINT NFIA ZNF541 MOV10L1 SEPTIN1 EDN3 NDC80 MEIOSIN FBXO43 KIF11 PRAP1 KLHDC3 CDC25C DMRTC2 DUSP1 ANAPC11 CHMP4C HSPA1B KIF22 HASPIN BCCIP PTTG1 TMCC1 CHEK1 ANKLE2 PPP1R9B PRICKLE1 STAG1 RALBP1 NCAPD2 MASTL CDCA2 MIEF1 MAPRE1 INCENP AURKC CCNB2 PPP2R2D RPL24 EML4 BNIP3 CDCA8 KATNB1 PHF13 CHMP5 CENPC RAD51AP1 RB1 RHOA KIFC2 KNSTRN MSH4 SEC16B NFIB COX10 CCNB1IP1 PINX1 RALA CDT1 CDC14B SMPD3 TERB1 SHOC1 PHIP UBR2 C1orf146 IL1A RCC1 SHCBP1L FMN2 DRG1 FANCD2 EDN1 ERCC4 NEK2 SMC2 CLASP2 BRCA2 DRD3 WASHC5 BOD1 IHO1 FIGNL1 MAD2L1 UBB PPARG CHFR PRDM9 ANKRD31 RANBP1 PSMD13 KIF25 INSR BRDT MTFP1 MAD2L1BP LSM14A AKAP8 MTFR1 MAJIN REEP3 SYCE2 HSPA1A TERB2 AURKAIP1 AGO4 RMI1 MISP RAD51 IK DDHD2 SYCE3 CCDC61 NUP62 SMC3 MEIOB NCAPD3 KPNB1 FANCA MIS12 GPR3 CHMP1A HNRNPU LRP5 SYCE1 NUSAP1 BTC PGAM5 P3H4 FOXJ3 WEE2 PDXP CATSPERZ BCL2L11 ZSCAN21 ASZ1 SUN1 TENT4A IGF1 INF2 NUDC VPS4B RACGAP1 CENPS MAD2L2 BROX CHMP3 BRIP1 TEX15 MTFR2 RBM46 NCAPG2 CDC14A RPS6KA2 NEUROG1 NME6

Column: mmc9.xlsx-Sheet1-Supplemental_table_10_Gene_sets_used_for_each_scoring
Genes (48): SPRR1A LAMC2 FST TFAP2A S100A14 CALML5 ENTPD2 KPRP GJB3 TRIM29 PKP1 PLEC KRT1 KRT14 SPRR1B KRT10 CXCL1 IVL SFN KRT36 FGF5 LCN2 DSC3 SIRT7 KRT5 CD24 ICAM1 NGFR KRT84 REL KRT17 RIPK4 DMKN ANXA8 KRT15 IL13RA1 AQP3 IRF3 PI3 LGALS7 KRT16 SGPP1 LAMA5 FLG PKP3 SBSN TGM1 CCL2

Column: mmc9.xlsx-Sheet1-Unnamed_1
Genes (150): AXIN1 CCND1 WNT8A WNT9B FRAT1 PLCB2 PPP2R5D PORCN PPP2R5E CAMK2B MMP7 SENP2 DVL2 CSNK1E PPP3CA NLK CER1 EP300 WNT3 MAPK8 DKK4 DAAM1 CTNNBIP1 PRICKLE1 WNT6 PPP3R1 PRKACG CSNK1A1 NFATC4 CXXC4 WNT2B LRP5 TCF7L1 PPP3CC WNT8B PLCB3 GSK3B PRICKLE2 NKD2 NFATC3 RAC3 WNT16 NKD1 SFRP4 RAC1 PPP3R2 DVL3 DKK2 BTRC RHOA RBX1 SFRP5 WNT10A DVL1 JUN PLCB4 FZD5 PPP2R1A FZD9 CAMK2G WNT3A LEF1 TP53 CTBP1 CUL1 WNT10B WNT1 VANGL2 WIF1 SKP1 PRKCG WNT11 VANGL1 PPP3CB CTBP2 PPP2R5C FZD4 WNT7A SIAH1 FZD8 ROCK1 PSEN1 CCND3 CAMK2A SOX17 PRKCA PRKACB CACYBP NFAT5 FZD2 WNT7B FZD6 CHP1 PPP2R5B CHD8 SMAD2 APC2 TBL1X ROCK2 SMAD3 FRAT2 TCF7 SFRP2 WNT5A CREBBP WNT4 CAMK2D NFATC1 CSNK2B DKK1 MYC PPP2CA APC PRKCB WNT9A MAPK10 CCND2 RAC2 MAP3K7 CSNK2A2 DAAM2 FZD10 NFATC2 SMAD4 TBL1XR1 FZD3 AXIN2 FOSL1 LRP6 RUVBL1 PPP2R5A FZD7 CHP2 MAPK9 PRKACA PPP2R1B TBL1Y PPP2CB WNT2 PPARD CSNK2A1 FBXW11 WNT5B FZD1 PLCB1 SFRP1 PRKX TCF7L2 CSNK1A1L CTNNB1

Column: mmc9.xlsx-Sheet1-Unnamed_2
Genes (81): MAPK4 RPS6KB2 CREB1 MAPK14 TRAF2 MAPK12 PAK1 ELK1 MAP3K3 MAPK10 MAP4K5 MAP3K4 NFKB1 MAP2K4 RPS6KA2 MAPK9 MAP3K14 MAP4K4 RPS6KB1 MAP2K5 MAPKAPK2 RIPK1 SP1 CHUK MAPK11 MAP3K13 MKNK1 MYC MAP3K6 TGFB3 MAP3K5 MAP4K1 NFKBIA MAP3K2 JUN RPS6KA1 RELA GRB2 MAX MAP3K9 MAP2K2 RPS6KA5 RPS6KA4 FOS MAP4K3 IKBKB RAPGEF2 MAP3K10 RAC1 MAP2K1 MAP3K8 MAP3K12 SHC1 MAP4K2 MAPK13 TGFB1 TGFB2 MAP2K6 MAP3K11 ATF2 MAPK3 MAP3K1 MAP2K3 CEBPA TRADD MAP2K7 HRAS MAPK8 MAPKAPK3 RPS6KA3 MAPKAPK5 TGFBR1 PAK2 MAPK1 MAP3K7 STAT1 RAF1 MAPK7 MKNK2 MAPK6 DAXX

Column: mmc9.xlsx-Sheet1-Unnamed_3
Genes (509): DAB2 TNFSF13 REG1A ELN CUL5 NCK2 CIAO1 FGF7 ADAMTS8 FASTKD4 CDKN2B OSMR ING1 BMPR2 MNAT1 IRF2 TCFL5 BAP1 KRT2 EIF2AK2 CRIP1 LAMP3 IL21 ERF GNRH1 TIMELESS CXCL8 POLA1 EPS8 TGFBR1 S1PR3 CEP43 TP53I11 AREG DRC4 EEF1E1 SSTR4 USP8 ICOSLG CALCA DTYMK GLMN TIPIN VEGFA TM4SF4 ELANE ARHGEF1 MAP3K11 IFITM1 CD276 STIL CXCL5 TNFRSF11A KLF10 LRP5 LGI1 SPHK1 UHRF2 CCKBR NDN TRIB1 CD164 RPS4X THAP12 EGFR CD160 TGFB1I1 DHPS GHRL CUL3 BCAT1 FGF10 PROK2 CD47 NDP SFN SPDYA SCIN SIPA1 LYN KIF2C PRKRA IL7 EHF VEGFB ZEB1 NDUFS4 CD86 RBBP4 IGF1 CREG1 WARS1 TSHR SRA1 DLG1 DLG5 CDC25A SIRPG TBX2 TNFSF9 IL2 NF1 QSOX1 LY86 ENPEP CDK9 SFTPD CHRM3 GFI1B TNFSF13B MT3 BRCA1 CDK10 TCF19 MS4A2 ISG20 CCL14 FABP7 CGREF1 CHRNA10 TPX2 BCAR1 FGF18 BTC IL27 EPGN CD28 PDZK1 INHA OSM CDK3 AGGF1 HOXC10 CDC25C EMP2 ERBB4 UBE2V2 FYRD1 INSL4 CDK7 GPX1 APC GAB1 CHRM4 SERPINF1 GAS6 TIMP1 NAMPT CD81 MXI1 ADRA1D ADAMTS1 CSE1L TAL1 CUL1 DNPH1 NCK1 SESN1 CD3E E4F1 CNOT8 MDM4 ADRA2A ING5 EDN1 PDS5B MCTS1 NOX4 IL5RA SSTR3 TACSTD2 REG3A CD33 CGRRF1 SLC29A2 IL1B LRP1 NPY VHL PDF BIN1 DNAJA2 SERTAD1 NANOG NME1 MKI67 IL2RA TTK RARRES1 IL18 FLT3LG ERBB2 BLZF1 EBI3 CRTAM SLAMF1 SPEG RBBP7 LIF FGFBP1 MATK TNFSF15 VTI1B APPL1 CHRNA7 NASP CKLF S100A11 CXCL1 ERG ADGRB1 CD274 ATP8A2 COL18A1 MPL FLT1 VIP CADM1 EIF5A IL12RB1 TCIRG1 IL15RA CSF1 CHEK1 MXD4 CD79A CDC27 IL9 CHRM1 CDKN3 HCLS1 BTG3 BST2 PDGFA FSCN1 IGFBP7 SSTR2 TNFSF4 NAB2 TNFRSF8 TSPO KRT4 JAG2 CD70 MARK4 CDC6 PRL CDC123 CLEC11A MYC PTN ETS1 EPHB4 BMP10 CSF1R MTCP1 NME2 TNFRSF17 ARTN ANG ADRA1A POU3F2 APPL2 NUDC FRK CTBP1 BNIPL RERG LAMC1 LAMA1 PPM1D PTHLH OPRM1 GTPBP4 TBX3 KLF11 NOTCH2 CDKN2A SCG2 EGR4 RUNX3 SSR1 SSTR1 MIA CDK13 ALOX15B TENM1 FOSL1 IL9R PA2G4 RBFOX2 LMO1 CHRM5 CDKN2C HGS KRT16 CAPN1 CXCL10 IGFBP4 NRP1 CDK6 MAPRE1 SKP2 DDX11 BUB1 UHRF1 ATP5IF1 GNL3 IGF1R PTPRC SYK VEGFD KIF15 ADRA1B SSTR5 LAMB1 ELF5 TP53 MST1R LRPAP1 CD74 HELLS MYO16 RACGAP1 BTG1 TGFA EPS15 IFNL1 TBX5 S100B GML CD40LG CDC16 GCG LST1 NPM1 CDK4 CBFA2T2 IL11 ZMYND11 S1PR2 REG1B TOB1 BTG2 PDGFRA NR6A1 PLG RAPGEF3 IGFBP6 ENPP7 NUP62 KAT2B DUSP22 HTR1A ALOX12 CDK2 CTBP2 TSPAN31 PAWR IL12RB2 STAMBP FGF6 CDK5 PEMT PRG4 KITLG RASGRP4 TBC1D8 MIF CDKN1A LDOC1 POU1F1 IL31RA CKS1B IL4 BNC1 SPOCK1 VIPR1 EIF5A2 AIF1 PPARD CBFA2T3 EID2 DERL2 UMOD DLEC1 HDGF PYY ACHE TFDP1 CDK5R1 PCNA TNFSF8 DCTN2 B4GALT7 MAGED1 MAS1 CDK11B FTH1 COL4A3 TRIM27 KLK8 PTK2B FGF5 PRTN3 ACVRL1 TGFBI NF2 DKC1 BMI1 KLF4 IL12B FES TSC1 TGFB2 SST ZPR1 IL6 TSPY1 PTCH1 ARHGEF2 IFRD2 TNFSF12 MAPRE2 FOXP3 FLT3 CDC14A UTP20 CAPNS1 TGFBR2 RHOG EVI5 ZFP36L2 BRCA2 CLK1 CDKN1C TNFRSF9 FOXO4 RPS27 CDC7 EMP1 PIM1 ING4 GPC4 CCL23 CKS2 CDC25B NAP1L1 PRDX1 EMP3 PRDM4 CDH13 FABP6 CUL4A CXCR2 CD24 PRMT5 PDAP1 TXN GLP2R BUB3 EREG TUSC2 TOB2 INSIG1 GLI2 FZD3 CSF3 RAF1 UBR5 MXD1 IL1A GLI1 E2F1 PTEN ABI1 MDM2 PLK1 CDKN2D FGF4 KHDRBS1 PLAAT4 PIM2 AIMP1 CDCA7 IL15 BUB1B THPO CCN1 IL6R MFN2 CCL3L3 BTG4 FLT4 NRDC CTNNBIP1 CRIPTO IL3 PRKD1 MNT NAA35 TRAIP CCDC88A GPNMB FABP3 CUL2 PGF CTF1 ELF4

Column: mmc9.xlsx-Sheet1-Unnamed_4
Genes (36): TGM3 FOXE1 DLX3 SMO KRT25 SHH PLA2G10 FST KRT27 TP63 PLOD3 NOTCH1 CTNNB1 KRT71 IGFBP5 ATP7A FGFR2 FLG2 FOXQ1 TMEM79 INTU GLI2 TGFB2 KRT17 GORAB SNAI1 WNT10A BCL2 FGF7 SOSTDC1 NGFR KLK14 KRT28 KLF4 FGF10 EXT1

Column: mmc9.xlsx-Sheet1-Unnamed_5
Genes (51): ATRAID PKDCC BMP7 BMP4 TMEM119 BMP6 PTPN11 WNT4 FAM20C TENT5A BMPR2 PTN GPM6B ANO6 PTH WNT5A VDR ACVR1 ADGRV1 BMPR1B ZBTB16 ACTN3 TOB2 ADRB2 TACR1 KL RXRA SOX11 ACVR2A NELL1 TFAP2A P2RX7 ISG15 ATP2B1 MEF2C BMPR1A FZD9 SLC8A1 NIPBL OSR2 SMAD3 BMP2 CCN1 LTF OSR1 RXRB OXT WNT10B ALOX5 ACVR2B FBN2

Column: mmc9.xlsx-Sheet1-Unnamed_6
Genes (320): C4A CASP6 KLRK1 PRNP TNFRSF21 PLCG2 EIF2B2 RBCK1 CSMD3 THEMIS2 CLEC7A C2 PLD2 C1QA ZNFX1 TREX1 LCP2 CD5L C8G HCK LAT2 NONO ELF1 CACNB3 CMTM3 KHDRBS1 GATA3 FCRL3 PLA2G6 PRKCB RAB29 ZAP70 BTN3A3 KLHL6 TEC BLK ABL1 GCSAM BTN2A1 C8B TOMM70 A2M GPLD1 BANK1 CD59 BTN3A1 C5AR1 BTNL3 KIR2DS2 BTNL2 LILRB4 HLA-A SLC39A10 CEACAM1 EZR YES1 CFP LAPTM5 CD79B TESPA1 BTNL9 C1QB SPPL3 CD300A SH2D1A CBLB SERPING1 CD226 KLRC3 MEF2C CD28 CFHR3 GBP1 PRKCD BAX CMKLR1 PRKDC CD22 IFI16 KLRD1 VAV3 LGALS3 CTLA4 SPG21 KLRC4 LCK HLA-DRB1 PTPRJ THY1 EIF2B3 C3 DUSP22 EP300 IGL CD55 TLR9 CD160 MATR3 NFKBID HLA-DQB1 PAK3 CD276 HLA-DRB3 PTPN6 GCSAML PLPP4 BMX EIF2B4 PAK2 STK11 MNDA KCNN4 SFPQ EIF2B5 KLRC2 C6 SKAP1 ADA CD79A FCGR2B PIK3CA CFHR2 CD81 CFHR4 RPS3 IGLL1 C4BPB PSPC1 CD3G HSP90AA1 FFAR2 CRKL MYO1G CD3D PDE4B C4BPA PVRIG BCL2 PHB1 CLU HHLA2 RIPK2 MS4A1 LIMK1 PLCG1 KLRC4-KLRK1 UBASH3A HEXIM1 LOC102723407 PTK2 PLEKHA1 DUSP3 VAV2 FPR2 SH2B2 NFAM1 BCAR1 NFKBIZ IKBKB HRAS BTN2A2 APPL2 PHB2 CFHR1 HLA-DPB1 CFI VSIG4 UBE2N LOC102724971 PYDC5 TYROBP RC3H1 FCER1G SRC RABGEF1 CREBBP TXK C4B STOML2 VTCN1 CD8A C8A THEMIS PYCARD BCL10 CACNB4 RFTN1 NLRC4 CR2 CSK HMGB1 EIF2B1 TRAF6 RELA C9 LPXN CLEC6A BLNK CFB NOD2 COLEC11 IL1B NCR3 TREM2 PHPT1 MBL2 CD38 LIME1 NR4A3 CFD COLEC10 ICOSLG FCN3 CD47 HMSD XRCC5 MAVS PIK3CD FYN CD247 BTNL8 ERMAP FCN2 TLR4 FOXP1 PAWR PAK1 MASP1 FYB1 PDE4D BTN3A2 C5AR2 PQBP1 TRIM5 VAV1 MASP2 RBM14 FPR3 KRT1 BTN1A1 CCR7 NCOR2 STING1 WNK1 FOXP3 PRAM1 CFHR5 FCN1 LILRA2 CGAS RNF31 NECTIN2 C7 LYN CR1 STAP1 SIN3A RC3H2 GPS2 PYHIN1 MAP3K7 PSEN1 XRCC6 C5 PLCL2 FYB2 PTPRC CD46 MICB TRAT1 RGCC SYK MAPK1 MALT1 CD8B ZBP1 FPR1 MFAP4 C3AR1 GPR33 FCHO1 SHB ZC3H12A PTPN22 ZCCHC3 IGLL5 AIM2 PLSCR1 C1QBP NFATC2 CD19 PTPN2 ITK IKBKG SUSD4 MOG PRKD2 NCKAP1L CR1L LAX1 FGR CD3E PRKCE GPR32 SLA2 BTK C1RL APPL1 BAG6 DGKZ PRKCH INPP5D TBK1 CARD11 C1R DENND1B C1QC C1S CFH BRAF

Column: mmc9.xlsx-Sheet1-Unnamed_7
Genes (22): CCR7 IDO1 KYNU HLA-DRB1 CD86 CXCL9 IL1B CD40 NOS2 IL23A CCL5 IL6 TNF IL1A CXCL10 IL12B HLA-DRA FCGR1A CD80 CXCL11 IRF5 IRF1

Column: mmc9.xlsx-Sheet1-Unnamed_8
Genes (29): IL1RN CSF1R CCL20 VEGFB MRC1 MMP14 FCGR2A CCL17 TGFB1 CD276 CD163 CCL18 ARG1 FN1 FCGR2B CLEC7A VEGFA MSR1 IL10 TNFSF12 MMP19 TNFSF8 MMP9 TGFB2 MARCO IL4R CCL22 MS4A4A CCL4
